Gene lists read by software from the paper's tables and supplementary files (Rummagene). Names were converted to human gene symbols, whatever the organism studied; row order is not kept.

Genes (8): STAT3, TLR4, IL6, TLR2, TNF, TBK1, CXCL8, ACE2
Column: v1.xml-TABLE_2-Protein

Genes (9): IL6, SQSTM1, ARPC3, HSP90B1, STING1, DDX1, LARP1, HNRNPA1, HSP90AB1
Column: v1.xml-TABLE_3-Gene_Protein_1

Paper: PMC13625435
